Paper: PMC4848553
Gene lists read by software from the paper's tables and supplementary files (Rummagene). Names were converted to human gene symbols, whatever the organism studied; row order is not kept.

Column: ncomms11428-s6.xlsx-Supplementary_Data_5-Supplementary_Data_5_Gene_mutations_and_survival_after_irradiation
Caption: Supplementary Data 5Gene mutations and survival after irradiation
Genes (1597): AAK1, ABCA3, ABCC3, ABCC4, ABI1, ABL1, ABL2, ACACA, ACACB, ACKR3, ACOXL, ACSL6, ACVR1, ACVR1B, ACVR1C, ACVR2A, ACVR2B, ACVRL1, ADAM10, ADAM12, ADAM17, ADAM18, ADAM22, ADAM28, ADAM29, ADAM32, ADAMTS18, ADAMTS19, ADAMTS2, ADAMTS20, ADAMTSL3, ADARB2, ADCK1, ADCK2, ADCK5, ADGRB1, ADGRB3, ADGRG4, ADHFE1, ADK, AFDN, AFF1, AFF3, AFF4, AGAP2, AIFM1, AIFM3, AKAP12, AKAP4, AKAP6, AKAP9, AKT1, AKT2, AKT3, ALDH7A1, ALK, ALPK1, ALPK2, ALPK3, ALS2, AMER1, AMHR2, AMZ2, ANAPC5, ANGPTL4, ANKK1, APAF1, APBB1IP, APC, AR, ARAF, ARFGEF1, ARHGAP26, ARHGAP29, ARHGDIB, ARHGEF10, ARHGEF12, ARHGEF7, ARID1A, ARNT, ASH2L, ASPH, ASPSCR1, ASTN1, ATF1, ATF2, ATIC, ATM, ATP10A, ATP11A, ATP13A5, ATP8B1, ATR, ATRX, AURKA, AURKB, AURKC, AXIN1, AXIN2, AXL, B3GALT6, BAD, BAG4, BAG6, BAK1, BAP1, BAX, BCAR1, BCKDK, BCL10, BCL11A, BCL11B, BCL2A1, BCL2L1, BCL2L11, BCL2L2, BCL3, BCL6, BCL7A, BCL9, BCR, BGLAP, BICRA, BIK, BIRC2, BIRC3, BIRC5, BIRC6, BLK, BLM, BLNK, BMF, BMI1, BMP2K, BMP4, BMPR1A, BMPR1B, BMPR2, BMX, BNIP3, BRAF, BRCA1, BRCA2, BRCC3, BRD2, BRD3, BRD4, BRDT, BRF2, BRIP1, BRSK1, BRSK2, BTG1, BTK, BTRC, BUB1, BUB1B, C1QTNF12, CACNA1F, CACNB2, CAD, CAMK1, CAMK1D, CAMK1G, CAMK2A, CAMK2B, CAMK2D, CAMK4, CAMKK1, CAMKK2, CAMKV, CARD10, CARD11, CARD14, CARD9, CARS1, CASK, CASP1, CASP10, CASP2, CASP3, CASP4, CASP6, CASP7, CASP8, CASP9, CATSPERB, CBFA2T3, CBFB, CBL, CCDC170, CCDC50, CCDC6, CCL4, CCNA1, CCNA2, CCNB1, CCNB1IP1, CCND1, CCND2, CCNE1, CCNG1, CCNT1, CCR1, CCR4, CCR5, CD160, CD40, CD40LG, CD44, CD79A, CD79B, CDC25A, CDC25C, CDC34, CDC42, CDC42BPA, CDC42BPB, CDC42BPG, CDC5L, CDC7, CDC73, CDH1, CDH11, CDH2, CDH3, CDK1, CDK10, CDK11A, CDK11B, CDK12, CDK13, CDK14, CDK15, CDK16, CDK17, CDK18, CDK19, CDK2, CDK20, CDK3, CDK4, CDK5, CDK6, CDK7, CDK8, CDK9, CDKL1, CDKL2, CDKL3, CDKL4, CDKL5, CDKN1A, CDKN1B, CDKN2A, CDKN2B, CDKN2C, CDKN2D, CDX2, CEBPA, CEP43, CERT1, CFI, CHD1, CHD5, CHD8, CHD9, CHEK1, CHEK2, CHIC2, CHL1, CHN1, CHRNA3, CHRNA5, CHRNB4, CHUK, CIC, CIITA, CILK1, CIT, CLK1, CLK2, CLK3, CLK4, CLP1, CLPTM1, CLPTM1L, CLTC, CLTCL1, CMC4, CNBP, CNTN1, CNTN5, CNTN6, CNTRL, COA3, COL14A1, COL18A1, COL1A1, COL3A1, COPS5, COQ8A, COQ8B, COX6C, CPAMD8, CPNE5, CREB1, CREB3L2, CREBBP, CRKL, CRP, CRTC1, CSF1R, CSF3, CSF3R, CSK, CSMD3, CSNK1A1, CSNK1A1L, CSNK1D, CSNK1E, CSNK1G1, CSNK1G2, CSNK1G3, CSNK2A1, CSNK2A2, CSPG4, CSPP1, CTBP1, CTBP2, CTDSPL, CTLA4, CTNNA2, CTNNB1, CTSL, CTSS, CTSV, CTTN, CUBN, CXCL10, CXCL9, CXCR1, CXCR2, CXCR4, CYB5R4, CYFIP1, CYLD, CYP17A1, CYP19A1, CYP1A2, CYP1B1, CYP24A1, CYP27B1, CYP2B6, CYP3A4, CYSLTR2, DAB1, DACH1, DAPK1, DAPK2, DAPK3, DAXX, DBF4, DBN1, DCLK1, DCLK2, DCLK3, DDB2, DDIT3, DDR1, DDR2, DDX1, DDX10, DDX6, DEK, DFFA, DFFB, DGKB, DGKG, DHFR, DIABLO, DICER1, DIP2C, DLC1, DLL1, DLL4, DMAC2L, DMPK, DNAH8, DNMT1, DNMT3B, DOCK3, DPYD, DRD2, DST, DSTYK, DTX1, DUSP6, DVL1, DYRK1A, DYRK1B, DYRK2, DYRK3, DYRK4, E2F1, ECM1, EDNRA, EDNRB, EEF1D, EEF2K, EGF, EGFR, EHBP1, EIF2AK1, EIF2AK2, EIF2AK3, EIF2AK4, EIF2B5, EIF2S1, EIF3A, EIF3H, EIF4A1, EIF4A2, EIF4B, EIF4E, EIF4EBP1, EIF4G1, EIF5A, ELAVL1, ELF4, ELK1, ELL, ELN, EML4, EP300, EPHA1, EPHA10, EPHA2, EPHA3, EPHA4, EPHA5, EPHA6, EPHA7, EPHA8, EPHB1, EPHB2, EPHB3, EPHB4, EPHB6, EPO, EPS15, ERBB2, ERBB3, ERBB4, ERC1, ERCC2, ERCC3, ERCC4, ERCC5, ERCC6, ERG, ERLIN2, ERN1, ERN2, ESR1, ESR2, ETV1, ETV4, ETV5, ETV6, EWSR1, EXT1, EXT2, F12, F8, FADD, FANCA, FANCB, FANCC, FANCD2, FANCE, FANCF, FANCG, FANCI, FANCL, FANCM, FAS, FASLG, FASN, FASTK, FBLN5, FBN1, FBN2, FBXO43, FBXW7, FCGR2B, FCRL4, FER, FES, FEV, FFAR2, FGF1, FGF19, FGF2, FGF20, FGF4, FGFR1, FGFR2, FGFR3, FGFR4, FGR, FH, FHIT, FIP1L1, FLCN, FLI1, FLNA, FLNB, FLNC, FLT1, FLT3, FLT4, FMN2, FMO4, FN1, FNBP1, FNTA, FOS, FOXE1, FOXO1, FOXO3, FOXO4, FOXP1, FRK, FRS2, FSCB, FSTL3, FURIN, FUS, FYN, FZD1, GAB1, GADD45A, GAK, GAS7, GATA1, GATA2, GCK, GCNT2, GH1, GHR, GLG1, GLI1, GLI2, GLI3, GLYAT, GLYATL2, GMPS, GNAQ, GNAS, GNRH1, GOLGA5, GOLPH3, GOPC, GPC3, GPHN, GPR119, GPR141, GPR183, GPR87, GRAMD1B, GRB2, GRB7, GRIA3, GRIK1, GRIN2A, GRIN2B, GRK1, GRK2, GRK3, GRK4, GRK5, GRK6, GRK7, GSDME, GSK3A, GSK3B, GTSE1, GUCY1A2, GUCY2C, GUCY2D, GUCY2F, H4C9, HAPLN1, HASPIN, HBD, HCK, HDAC1, HDAC2, HDAC3, HDAC4, HDAC6, HDAC8, HDLBP, HECW1, HEPH, HERC2, HGF, HIF1A, HIP1, HIPK1, HIPK2, HIPK3, HIPK4, HLF, HMGA1, HMGA2, HMMR, HNF1A, HNF1B, HNRNPA2B1, HNRNPH1, HORMAD1, HOXA11, HOXA13, HOXA9, HOXC11, HOXC13, HOXD10, HOXD11, HOXD13, HRAS, HSF1, HSP90AA1, HSP90AB1, HSP90B1, HSPA4, HSPB1, HSPB8, HUNK, ICAM1, ID1, IDH1, IDH2, IFNA2, IFNB1, IFNG, IGF1R, IGFBP5, IKBKB, IKBKE, IKZF1, IKZF3, IL17RD, IL1A, IL1B, IL1R1, IL1R2, IL1RAP, IL1RN, IL2, IL21R, IL2RA, IL6ST, ILK, ING1, INHBA, INPP4B, INPP5D, INSR, INSRR, IRAK1, IRAK2, IRAK3, IRAK4, IRF4, IRS1, IRS2, ISG15, ITGA10, ITGA5, ITGA7, ITGAV, ITGB1, ITGB4, ITGB6, ITGB8, ITIH6, ITK, ITPR1, ITPR2, JAG1, JAG2, JAK1, JAK2, JAK3, JARID2, JAZF1, JUN, JUNB, JUND, KALRN, KAT6A, KAT6B, KAT7, KCNH2, KCTD14, KDM5A, KDM6A, KDR, KDSR, KEAP1, KIAA1549, KIT, KLF6, KLK7, KMT2A, KMT2C, KNL1, KPNA5, KRAS, KSR1, KSR2, KTN1, LAMA1, LAMP1, LASP1, LATS1, LATS2, LCK, LCP1, LDHA, LDLR, LEMD1, LETM2, LGR5, LHFPL6, LIF, LIFR, LIMK1, LIMK2, LMNA, LMNB1, LMNB2, LMO1, LMO2, LMTK1, LMTK2, LMTK3, LNX2, LPP, LRGUK, LRP1, LRP1B, LRP2, LRP6, LRRC2, LRRC7, LRRK1, LRRK2, LSP1, LTBR, LTK, LTO1, LYL1, LYN, LZTR1, MAF, MAFB, MAGEB16, MAK, MALT1, MAMDC4, MAML1, MAML2, MAML3, MAP2K1, MAP2K2, MAP2K3, MAP2K4, MAP2K5, MAP2K6, MAP2K7, MAP3K1, MAP3K10, MAP3K11, MAP3K12, MAP3K13, MAP3K14, MAP3K19, MAP3K2, MAP3K20, MAP3K3, MAP3K4, MAP3K5, MAP3K6, MAP3K7, MAP3K8, MAP3K9, MAP4K1, MAP4K2, MAP4K3, MAP4K4, MAP4K5, MAPK1, MAPK10, MAPK11, MAPK12, MAPK13, MAPK14, MAPK15, MAPK3, MAPK4, MAPK6, MAPK7, MAPK8, MAPK8IP2, MAPK9, MAPKAPK2, MAPKAPK3, MAPKAPK5, MAPKBP1, MARK1, MARK2, MARK3, MARK4, MAST1, MAST2, MAST3, MAST4, MASTL, MATK, MAX, MBIP, MCF2, MCL1, MCM3AP, MCM4, MDM2, MDM4, MECOM, MED13L, MEF2A, MELK, MEN1, MERTK, MET, MFSD2A, MGA, MINK1, MITF, MKNK1, MKRN3, MLF1, MLH1, MLKL, MLLT1, MLLT10, MLLT11, MLLT3, MLLT6, MMP1, MMP2, MMP20, MMP8, MMP9, MN1, MNX1, MOS, MPL, MPPED2, MRE11, MRTFA, MSH2, MSH3, MSH5, MSH6, MSI2, MSMB, MSN, MST1R, MTCL1, MTCP1, MTMR11, MTOR, MTUS2, MUSK, MUTYH, MYB, MYBL2, MYC, MYCL, MYCN, MYD88, MYH1, MYH10, MYH11, MYH9, MYLK, MYLK2, MYLK3, MYLK4, MYO18B, MYO3A, MYO3B, MYT1, N4BP2, NACA, NAV3, NBN, NCAM1, NCAPD3, NCKIPSD, NCOA1, NCOA2, NCOA3, NCOA4, NEDD8, NEDD9, NEK1, NEK10, NEK11, NEK2, NEK3, NEK4, NEK5, NEK6, NEK7, NEK8, NEK9, NEXMIF, NF1, NF2, NFATC1, NFE2L2, NFIA, NFKB1, NFKB2, NFKBIA, NGF, NGFR, NIN, NIPBL, NKD2, NKX2-1, NLK, NLRP1, NLRP10, NLRP3, NLRP6, NONO, NOS2, NOS3, NOTCH1, NOTCH2, NOTCH3, NOTCH4, NOVA1, NPAP1, NPAT, NPM1, NPR1, NPR2, NPRL2, NR1H3, NR2F1, NR3C1, NR4A3, NRAS, NRBP1, NRBP2, NRK, NSD1, NSD2, NSD3, NTRK1, NTRK2, NTRK3, NTSR1, NUAK1, NUAK2, NUDT10, NUDT11, NUMA1, NUP133, NUP153, NUP210, NUP214, NUP98, NUTM1, NYNRIN, OBSCN, OGG1, OLFM4, OLIG2, OMD, OMG, OR2L13, OR4E2, ORMDL3, OSR1, OXSR1, P2RX7, P4HB, PABPN1, PAFAH1B2, PAK1, PAK2, PAK3, PAK4, PAK5, PAK6, PALB2, PAPPA, PARP1, PARP9, PASK, PATZ1, PAWR, PAX3, PAX5, PAX7, PAX8, PAXIP1, PBK, PBX1, PCDH15, PCM1, PCNA, PCP4L1, PCSK7, PDCD1, PDCD11, PDE4DIP, PDGFA, PDGFB, PDGFRA, PDGFRB, PDIK1L, PDK1, PDK2, PDK3, PDK4, PDZRN4, PEAK1, PER1, PEX5L, PGAP3, PGGT1B, PGR, PHF3, PHIP, PHKG1, PHKG2, PHOX2B, PI4K2A, PI4K2B, PI4KA, PI4KB, PICALM, PIGU, PIK3C2A, PIK3C2B, PIK3C2G, PIK3C3, PIK3CA, PIK3CB, PIK3CD, PIK3CG, PIK3R1, PIK3R2, PIK3R4, PIKFYVE, PIM1, PIM2, PIM3, PINK1, PIP4K2A, PIP4K2B, PIP4K2C, PIP5K1A, PIP5K1B, PIP5K1C, PIP5KL1, PKDCC, PKHD1, PKMYT1, PKN1, PKN2, PKN3, PLAG1, PLAT, PLCB2, PLCG1, PLCG2, PLD1, PLEKHA5, PLK1, PLK2, PLK3, PLK4, PLPP5, PML, PMS1, PMS2, PNCK, PNMT, POMK, PORCN, POU2AF1, POU5F1, POU5F1B, PPARA, PPARD, PPARG, PPARGC1A, PPM1E, PPP1R3A, PPP2CA, PPP3CA, PPP3CB, PPP3CC, PPP3R1, PRAG1, PRAME, PRCC, PRDM16, PREX2, PRKAA1, PRKAA2, PRKACA, PRKACB, PRKACG, PRKAR1A, PRKAR1B, PRKCA, PRKCB, PRKCD, PRKCE, PRKCG, PRKCH, PRKCI, PRKCQ, PRKCZ, PRKD1, PRKD2, PRKD3, PRKDC, PRKG1, PRKG2, PRKX, PRP4K, PRRX1, PSEN1, PSEN2, PSENEN, PSIP1, PSKH1, PSKH2, PSMA4, PTCH1, PTCH2, PTEN, PTGS2, PTK2, PTK2B, PTK6, PTK7, PTPN1, PTPN11, PTPN22, PTPRC, PTPRD, PTPRT, PTPRU, PTTG1, PXDN, PXK, PXN, RABEP1, RAC1, RAD21, RAD50, RAD51, RAD51B, RAF1, RAG1, RALA, RALB, RALBP1, RALGDS, RANBP17, RANBP9, RAP1GDS1, RAPGEF2, RARA, RARB, RARG, RASA1, RASA3, RASGRF1, RASGRF2, RB1, RBBP8, RBL1, RBL2, RBM15, RBPJ, RCBTB2, RECQL4, REL, RELA, REM1, RET, RFC4, RGL1, RGL2, RGL3, RGL4, RGS22, RHEB, RHOA, RHOH, RHPN2, RICTOR, RIF1, RIMS2, RIOK1, RIOK2, RIOK3, RIPK1, RIPK2, RIPK3, RIPK4, RNASEL, RNF130, ROBO1, ROBO2, ROCK1, ROCK2, ROR1, ROR2, ROS1, RPGRIP1, RPL22, RPN1, RPS6, RPS6KA1, RPS6KA2, RPS6KA3, RPS6KA4, RPS6KA5, RPS6KA6, RPS6KB1, RPS6KB2, RPS6KC1, RPS6KL1, RPTOR, RRM2, RSKR, RUNX1, RUNX1T1, RUNX2, RXRA, SACS, SBDS, SBK1, SBK2, SCARA5, SCD, SCD5, SCRIB, SCYL1, SCYL2, SCYL3, SDCCAG8, SDHB, SDHC, SDHD, SEMA3B, SEMA5B, SERPINA12, SERPINB1, SERPINB4, SET, SETDB1, SFPQ, SGK1, SGK2, SGK3, SH3GL1, SHC1, SHH, SIK1, SIK2, SIK3, SIRAL2, SIRT1, SIX4, SKIL, SKP2, SLC14A1, SLC22A15, SLC22A3, SLC29A1, SLC45A3, SLC60A1, SLC6A8, SLCO4A1, SLK, SMAD2, SMAD3, SMAD4, SMAD7, SMARCA4, SMARCB1, SMC2, SMG1, SMO, SMURF1, SMURF2, SNRK, SNX19, SOCS3, SORL1, SOS1, SOST, SOX10, SOX11, SOX2, SP1, SP110, SP140, SPAG8, SPEG, SPEN, SPP1, SPRY2, SPTAN1, SRC, SRF, SRMS, SRPK1, SRPK2, SRPK3, SRSF3, SS18, SS18L1, SSU72, SSX1, SSX4, STAC2, STAG3, STAR, STARD3, STAT1, STAT3, STAT5A, STAT5B, STAT6, STIL, STK10, STK11, STK16, STK17A, STK17B, STK24, STK25, STK26, STK3, STK31, STK32A, STK32B, STK32C, STK33, STK35, STK36, STK38, STK38L, STK39, STK4, STK40, STKLD1, STRADA, STRADB, STRN4, STYK1, SUFU, SULF1, SULF2, SUZ12, SYK, TAB1, TAB2, TACC3, TAF1, TAF15, TAF1L, TAL1, TAL2, TAOK1, TAOK2, TAOK3, TBCK, TBK1, TBX18, TBX22, TCEA1, TCERG1L, TCF12, TCF21, TCF3, TCL1A, TEC, TEK, TENM1, TERT, TESK1, TESK2, TET1, TET2, TEX14, TFDP1, TFE3, TFEB, TFG, TFPT, TFR2, TFRC, TG, TGFB1, TGFB2, TGFB3, TGFBR1, TGFBR2, TGS1, THBS3, THRAP3, THRSP, TIAM1, TIE1, TIMP3, TLE1, TLK1, TLK2, TLN1, TLR3, TLR4, TLR7, TLR9, TLX1, TLX3, TMEM123, TMEM200A, TMEM74, TMPO, TMPRSS2, TNF, TNFAIP3, TNFRSF10B, TNFRSF11B, TNFRSF12A, TNFRSF13B, TNFRSF13C, TNFRSF17, TNFRSF18, TNFRSF1A, TNFRSF1B, TNFRSF4, TNFRSF8, TNFRSF9, TNFSF10, TNFSF11, TNIK, TNK1, TNK2, TNKS2, TNN, TNNI3K, TNRC6B, TOP1, TOP2A, TOP2B, TOPBP1, TOX, TOX3, TP53, TP53BP1, TP53RK, TP63, TP73, TPH1, TPM3, TPM4, TPO, TPPP, TPR, TRAF2, TRAF6, TRIB1, TRIB2, TRIB3, TRIM24, TRIM28, TRIM33, TRIM36, TRIM37, TRIM42, TRIM67, TRIO, TRIP11, TRIP13, TRPM6, TRPM7, TRPM8, TRPS1, TRRAP, TSC1, TSC2, TSHR, TSSK1B, TSSK2, TSSK3, TSSK4, TSSK6, TTBK1, TTBK2, TTK, TTL, TTN, TUFT1, TWF1, TWF2, TXK, TYK2, TYRO3, UBE2O, UBE3B, UBR5, UHMK1, ULK1, ULK2, ULK3, ULK4, UNC13C, UNC79, URB2, USP6, VAV1, VCPIP1, VDAC1, VDR, VEGFA, VEGFC, VEGFD, VHL, VPS13B, VRK1, VRK2, VRK3, WAS, WBP4, WDHD1, WEE1, WEE2, WHR1, WIF1, WLS, WNK1, WNK2, WNK3, WNK4, WNT1, WRN, XIAP, XPA, XPC, XPO4, XPO5, YAP1, YES1, YWHAH, YWHAQ, ZAP70, ZBTB16, ZFP69B, ZFYVE9, ZMYM2, ZMYND10, ZNF217, ZNF331, ZNF384, ZNF423, ZNF497, ZNF521, ZNF608, ZNF668

Column: ncomms11428-s9.xlsx-Supplementary_Data_8-Supplementary_Data_8_SCNA_gene_mutations_and_survival_after_irradiation_in_breast_carcinoma
Caption: Supplementary Data 8SCNA, gene mutations, and survival after irradiation in breast carcinoma
Genes (1144): AATF, ABCA8, ABCA9, ABCC3, ABCC4, ABHD15, ABI1, ABR, ACACB, ACADM, ACSF2, ADAM18, ADAM2, ADAM29, ADAMTS18, ADAMTS19, ADAMTSL1, ADAMTSL3, ADCY3, ADCY8, ADGRB1, ADGRB3, ADGRG4, ADNP, ADORA2B, ADRA1A, AFDN, AFF1, AGAP1, AGBL4, AGO2, AHCY, AKAP12, AKAP9, AKNAD1, AKT3, ALG1L2, ALPG, ALS2, AMY1A, AMY2A, ANGPT1, ANGPTL5, ANKFN1, ANKH, ANKRD11, ANKRD13D, ANKRD36, ANKRD36B, ANKS1A, ANKS1B, ANO3, APOBEC3A, APOBEC3B, APOBEC3C, APOL2, AR, ARFGEF3, ARHGAP6, ARHGEF12, ARHGEF26, ARHGEF5, ARID1A, ARID1B, ARID4B, ARL17B, ARL5C, ASAH1, ASAH2, ASAP1, ASIP, ASPH, ASPSCR1, ATAD5, ATP10A, ATP13A4, ATP1A1, ATP6V0A1, ATP6V0D2, ATRX, AUTS2, AVL9, AXL, B3GNT9, B4GALT1, BAGE, BAZ2B, BCAS1, BCAS3, BCAS4, BCR, BICD1, BIRC6, BLZF1, BMPR2, BORCS5, BPTF, BRAF, BRCA2, BRD4, BTNL3, BTNL8, BUB1B, C11orf24, C17orf67, C3orf18, C6orf120, CA10, CA13, CA3, CA4, CAAP1, CAB39L, CABIN1, CABLES1, CACNA1G, CACNG1, CACNG4, CALN1, CAMKK2, CAMSAP2, CAMTA1, CAPN1, CAPN9, CARD14, CAVIN2, CBLN2, CBLN4, CBX4, CCDC144A, CCDC170, CCDC40, CCDC57, CCDC59, CCDC88C, CCL3L3, CCL4L2, CCNA1, CCND1, CCNE2, CCSER1, CD2AP, CDC42BPA, CDC42BPB, CDC42EP2, CDH1, CDH11, CDH12, CDH13, CDH17, CDH18, CDH2, CDH3, CDH4, CDH8, CDK11B, CDK12, CDK14, CDK2, CDKN1A, CDKN1B, CDKN2C, CELSR1, CENPF, CENPP, CEP170, CEP95, CES1, CFH, CFHR3, CFHR4, CFL1, CHCT1, CHD8, CHL1, CHTOP, CIART, CIBAR1, CIC, CLCA4, CLCC1, CLCNKA, CLDN23, CLPTM1L, CLTC, CLXN, CMC4, CMTM4, CNBD1, CNBD2, CNN2, CNTLN, CNTN5, CNTNAP3, CNTRL, COCH, COL11A1, COL21A1, COL4A1, COL6A2, COLEC12, COPRS, CPED1, CPNE1, CPNE3, CREB1, CREB5, CRHR1, CROCC, CRYL1, CSE1L, CSF3, CSMD1, CSMD3, CSPP1, CT45A1, CTBP2, CTDSPL, CTNNA3, CTNND2, CTSK, CTU2, CUBN, CUL5, CWF19L2, CXorf51A, CYP24A1, CYP4A22, CYRIB, CYTH1, DACH1, DAPK1, DBF4, DBT, DCAF4L2, DCDC1, DCLK2, DCSTAMP, DDAH1, DDT, DEAF1, DEFA1B, DEFB105A, DEFB109B, DEFB125, DEFB130A, DEK, DHCR7, DHRS4, DHX33, DIAPH2, DIAPH3, DIDO1, DLG2, DLGAP1, DLGAP2, DLX4, DMBT1, DMD, DMRT3, DMRTA1, DNAH11, DNAH5, DNAJB6, DOC2B, DOCK1, DOCK3, DOCK5, DPYD, DRC12, DRC3, DROSHA, DSEL, DSG1, DST, DTX2, DUSP22, DYNC2H1, DYRK4, E2F8, EFNA5, EFR3A, EIF5AL1, ELAC1, EMC8, EMILIN2, ENPP6, ENTREP2, EP300, EPHA3, EPHA5, EPHA6, EPN2, EPS8L2, ERBB3, ERBB4, ERCC6, ERGIC3, ERICH1, ERICH6B, ERN2, ERRFI1, ESR1, ESRRG, ETS1, ETV1, ETV6, EVC, EVC2, EXOSC9, EXT1, EYA1, EYA2, EYS, FAM124A, FAM184B, FAM20A, FAM20C, FAM50B, FAM53A, FAM86B1, FAM86B2, FANCD2, FANCE, FARS2, FBN1, FBN2, FBRSL1, FBXL7, FBXO38, FBXO43, FBXW7, FCGR2B, FCRL3, FFAR3, FGF10, FGF12, FGF20, FGFR2, FGL1, FH, FHIT, FHOD1, FHOD3, FLNA, FLNC, FMN2, FMOD, FN1, FOXA1, FOXC1, FOXD4, FOXP2, FRMD1, FRRS1, FRYL, FXR1, FYN, G6PC1, GAB1, GABRB3, GALNT1, GALNTL6, GATA6, GCC1, GCLC, GCOM1, GDAP1L1, GFRA2, GFUS, GGT7, GINS4, GJD3, GLI1, GLI3, GLIS1, GLIS3, GLO1, GNAQ, GNAS, GOLGA6L6, GOLGA8A, GOLGA8B, GPAM, GPAT4, GPC5, GPIHBP1, GPR157, GPR26, GPR37L1, GPR45, GRAP, GRAPL, GREM2, GRIA3, GRID1, GRIK1, GRIK2, GRIK3, GSDMA, GSDMC, GSE1, GSTA1, GSTM1, GSTM2, GSTP1, GSTT4, GYG1, H6PD, HAS2, HDAC6, HEATR4, HECW1, HEPH, HERC2, HES2, HFE, HIP1, HIPK3, HLA-A, HLA-C, HLA-DQA1, HLA-DQB1, HLA-DRB1, HLA-G, HNF1A, HNRNPA3, HOXB1, HOXB2, HOXB6, HRAS, HRG, HS6ST2, HSD17B12, HSPH1, HTT, HYDIN, ICE1, IDO1, IDS, IFI16, IFNW1, IFRD1, IGF1R, IGF2BP2, IKZF3, IL1RAPL2, IMPA1, INPP5A, INPP5E, INSIG2, IPO9, IRF4, IRGM, IRX1, IRX2, ISG15, ISG20L2, ISX, ITCH, ITFG2, ITIH2, ITPR2, ITPRIP, JAK2, JARID2, JPH2, JRK, KALRN, KANK1, KANSL1, KAT5, KAT6B, KAT7, KAZN, KCNB2, KCNIP4, KCNJ16, KCNJ8, KCNK2, KCNK9, KCNMB2, KCNN3, KCNQ1, KCNQ2, KCNQ4, KCNT2, KCNU1, KCTD3, KDM5A, KDM6A, KHDC4, KHDRBS2, KIAA1217, KIF13A, KIF2B, KIF6, KIR2DL1, KIR2DL3, KIR3DL1, KIR3DL2, KIR3DL3, KLF10, KLHDC1, KLHL18, KMT2C, KRAS, KRT33A, KRTAP17-1, KRTAP9-9, LAMA1, LATS1, LCE1D, LCE1E, LCE3A, LCE3C, LCE5A, LDLRAD4, LGALS12, LGALS8, LGALS9C, LHX1, LILRA6, LILRB3, LILRB5, LIPC, LLGL2, LMNA, LMX1A, LOC391322, LONRF1, LRATD2, LRBA, LRCH2, LRGUK, LRP1, LRP11, LRP1B, LRP2, LRRC37A2, LRRC37A3, LRRCC1, LTO1, LURAP1L, LY6H, LYST, LZIC, MACC1, MACROD2, MAL2, MAMDC4, MAP2K6, MAP3K1, MAP3K13, MAP3K14, MAP3K19, MAP3K2, MAP4K3, MAPK4, MAPRE3, MARCKS, MARK2, MAST4, MATR3, MCPH1, MDFI, MECOM, MECP2, MED12L, MED13, MED13L, MED30, MGA, MGAM, MGAT5B, MIIP, MIXL1, MLIP, MLLT1, MLLT10, MLLT6, MMP23B, MMP8, MOB2, MOCOS, MPHOSPH8, MRC2, MRGPRD, MRGPRX1, MRPL14, MRPL22, MRPL36, MRPL45, MRPS33, MSC, MST1R, MSX1, MTAP, MTCL1, MUC15, MUC20, MYADML2, MYH1, MYH9, MYL12B, MYLK, MYO1G, MYO3A, MYO3B, MYO7A, MYOCD, MYORG, N4BP2, NAALADL2, NACA2, NALF1, NAP1L1, NAT2, NAV1, NAV3, NBPF1, NBPF10, NBPF9, NCAPD3, NCKIPSD, NCOA2, NCOA4, NECTIN1, NEDD9, NEK7, NELFCD, NEMF, NEURL1B, NEUROD2, NF1, NFASC, NFE2L1, NFE2L3, NFIA, NGFR, NIPBL, NKAIN2, NKAIN3, NKD2, NKX3-1, NLGN1, NLRP1, NME1, NME7, NOD1, NOP2, NOTCH1, NOTCH2, NOVA1, NPAP1, NPIPB3, NPR2, NPTX2, NR1D1, NR5A2, NRG1, NRSN2, NSD1, NSF, NSMCE2, NTRK3, NUBPL, NUDCD1, NUMA1, NUP98, NUTM2A, OBSCN, ODF1, OGDH, OMG, ONECUT1, OR10T2, OR10V1, OR11H6, OR1S2, OR2A7, OR2AG2, OR2L2, OR2T10, OR2T29, OR2T34, OR2T35, OR2V2, OR4C11, OR4D10, OR4F17, OR4F21, OR4K15, OR4N4, OR4P4, OR4Q3, OR51A2, OR51A4, OR51F1, OR52N1, OR6S1, OR9Q1, ORMDL3, OSBPL2, OSBPL7, OSGIN2, OSTN, OXR1, PAG1, PAGE2B, PAK4, PAQR5, PARP1, PAWR, PBX1, PC, PCDH15, PCDH9, PCDHA1, PCMTD2, PDE4D, PDP2, PER1, PFKP, PGM2L1, PHACTR3, PHLDA1, PHLPP1, PHTF1, PHYHIP, PIGV, PIK3CA, PIK3R4, PIR, PITPNC1, PJA2, PKHD1, PKIA, PKN2, PLAG1, PLCE1, PLEC, PLEKHA2, PLEKHA5, PLEKHB2, PLEKHF2, PLEKHG4B, PLGRKT, PLIN2, PLK2, PLPP2, PLXDC1, PLXNA2, PLXNB2, PMVK, PNMA5, POFUT3, POLA2, POTEB, POTEG, POTEM, PPARGC1A, PPARGC1B, PPIAL4C, PPIAL4D, PPIAL4E, PPM1L, PPP1R12A, PRAMEF1, PRB1, PREX2, PRH1, PRKCA, PRKCD, PRKDC, PRKN, PRMT6, PRMT8, PRODH, PROM1, PRPF38B, PRR18, PRR20C, PRRC2C, PRSS23, PSD3, PSG11, PSG6, PSKH2, PSMD13, PSMD3, PSPC1, PTCH1, PTCHD4, PTEN, PTGIS, PTK2, PTPRD, PTPRG, PTPRT, PTPRU, PTTG1IP, PUDP, PXMP4, QRFPR, QSER1, QTGAL, QTMAN, R3HDML, RAB2A, RAB3C, RAB40B, RAB6A, RABGAP1L, RAD21L1, RAD50, RAF1, RALYL, RANBP9, RAP1GDS1, RAX, RB1, RBBP8, RBFOX1, RBL2, RBM24, RBM26, RBPMS, RCBTB2, RCN2, REC114, RECQL5, RFT1, RGS1, RGS18, RGS22, RGS7, RHD, RHOA, RICTOR, RIMBP3C, RIMS2, RIPOR1, RMND5A, RNF11, RNF114, RNF115, RNF144B, RNF24, RNFT1, RNGTT, ROBO2, ROCK2, ROR2, ROS1, RPL21, RPL22, RPL39L, RPS17, RPUSD4, RSPH3, RTN4RL1, RTP4, RUBCNL, RUNX1T1, RYBP, RYR2, RYR3, SAAL1, SALL3, SAR1B, SARS2, SAXO1, SCAP, SCAPER, SCP2, SDCCAG8, SDF2, SDHA, SDK1, SDK2, SEC22B, SEC61G, SELENBP1, SEMA3F, SENP2, SENP3, SERPINE3, SETBP1, SFMBT1, SFTPA1, SFXN4, SGCD, SGCZ, SGSH, SGSM2, SH3GL2, SH3KBP1, SHANK2, SIGLEC14, SIK3, SIRPB1, SIRPG, SIRT1, SKAP1, SLC16A5, SLC18A1, SLC22A3, SLC24A3, SLC25A19, SLC25A45, SLC26A7, SLC2A10, SLC2A2, SLC2A7, SLC30A10, SLC39A11, SLC44A5, SLC45A1, SLC46A1, SLC47A1, SLC5A10, SLPI, SMAD2, SMAD4, SMARCB1, SMURF1, SMURF2, SMYD4, SNTA1, SNTG1, SNX27, SOAT1, SORCS1, SORL1, SOX21, SOX4, SOX9, SP140, SP2, SPANXC, SPATA31A6, SPDYC, SPEG, SPIN3, SPMIP6, SPRED1, SPRY2, SREK1, SRP68, SRPK2, SRSF3, SRSF6, SRY, SSBP3, SSH2, SSTR1, ST18, ST3GAL1, ST3GAL3, ST6GALNAC5, STARD3, STAT5B, STAU1, STK25, STK32B, STK38, STS, SUCLG2, SUFU, SULF1, SUMF1, SUN1, SUPT4H1, SVIL, SYCP2, SYNE1, TAF1, TAF15, TAFA5, TAS2R43, TBC1D22A, TBC1D3, TBC1D3B, TBCD, TBL1XR1, TBX2, TCERG1L, TDRD12, TDRD3, TENM1, TENT4B, TFAP2A, TFRC, THBS2, THBS3, THRA, TIAM2, TIMM17A, TIMM22, TIMP2, TINCR, TLN1, TM4SF18, TMEM233, TMEM45B, TMEM51, TMEM80, TMEM92, TMEM97, TMTC2, TNFRSF9, TNK2, TNPO3, TNR, TNRC6B, TOB1, TOM1L1, TOP1, TOP1MT, TOPBP1, TOR4A, TOX2, TP53, TP53TG3B, TP63, TPCN2, TPD52, TPPP, TPR, TPRG1, TPST1, TPTE, TRARG1, TRDMT1, TRHR, TRIM33, TRIM49, TRIM5, TRIO, TRIP11, TRIQK, TRPA1, TRPM6, TRPM8, TSHZ2, TSNAX, TSPAN14, TSPAN15, TSPEAR, TTC28, TTL, TTLL6, TTN, TTYH1, TUBA8, TUSC1, TXNDC5, TYW1, TYW1B, TYW2, UBE2T, UBE2V1, UBQLN4, UCHL5, UGT2B28, ULK4, UNC13D, UNC5D, UNC93B1, UQCRFS1, URB2, USH2A, USP14, USP22, USP29, USP32, USP47, USP6, UTP18, UTS2B, VANGL1, VCX3A, VMP1, VPS13B, VPS37A, VSTM2A, VWA8, WASHC2A, WDR82, WFIKKN2, WNK1, WNK2, WNT11, WSB1, WSB2, WWOX, XPNPEP1, XPOT, XRN2, XXYLT1, YY1AP1, ZBTB20, ZBTB5, ZCCHC7, ZDHHC11, ZFP14, ZFP41, ZFPM2, ZGRF1, ZIM3, ZMAT4, ZMYND8, ZNF331, ZNF343, ZNF385B, ZNF418, ZNF423, ZNF438, ZNF439, ZNF479, ZNF521, ZNF524, ZNF547, ZNF595, ZNF644, ZNF649, ZNF652, ZNF670, ZNF674, ZNF695, ZNF703, ZNF704, ZNF705A, ZNF705D, ZNF737, ZNF772, ZNF875, ZNG1A, ZNHIT3, ZNRF2, ZPBP2, ZSCAN1, ZWINT

Column: ncomms11428-s3.xlsx-Supplementary_Data_2-Unnamed_1
Caption: Supplementary Data 2Pearson and Spearman correlation coefficients for the comparison of X-rays and drugs
Genes (149): ABCG2, ACAT1, ADORA2A, AHR, AKT1, ALK, ARF1, ARFGAP1, ATM, ATP5MGL, ATP6V0A1, AURKB, AXL, BAX, BCL2, BCL2L1, BCL2L10, BIRC5, BRAF, BRDT, BTK, CA9, CASP3, CDK9, CERK, CNR2, CPT1A, CRBN, CTSL, CXCR2, CYP17A1, DHFR, DNM1, DNMT1, DOT1L, DPP4, DRD2, EGFR, EHMT2, EP300, EZH2, F2R, FAAH, FLT3, FNTA, GLS, GPER1, GPX4, GSK3B, HDAC1, HDAC3, HDAC6, HDAC8, HMGCR, HNF4A, HRH2, HSP90AA1, IDH1, IGF1R, IKBKB, IKBKE, JAK2, KDM1A, KIF11, KLF5, KPNB1, LYPLA1, MAP3K8, MAPK14, MCL1, MDM2, MEN1, MET, MGMT, MTOR, NAE1, NAMPT, NCEH1, NPM1, NR0B2, NR1D1, NR1H4, NR3C1, P2RX7, PAK4, PDE5A, PDK2, PICK1, PIK3CA, PIK3CB, PIK3CD, PIK3CG, PKM, PLAUR, PLD2, PLK1, POLA1, PPID, PRKCB, PRKDC, PSMB5, PTGS2, PTK2, PTP4A3, RAD51, RARA, RARB, RARG, RHOA, RIPK1, RRM1, S1PR1, S1PR2, S1PR3, SCARB1, SIRT1, SIRT2, SLC5A1, SMO, SPHK1, SRC, SRD5A2, STAT3, STK33, SYK, TACC3, TASP1, TERT, TGFBR1, TNKS, TOP1, TOP2A, TP53, TRPC6, TRPV4, TSPO, TTK, TXN, TYMS, UBA1, UGCG, USP14, USP7, VCP, VDR, WEE1, WRN, XIAP, XPO1
